Source: Rummagene, which extracts columns of genes from supplementary tables. Genes are given as human symbols even where the study used another organism, and not in the table's order.

Genes (23): BCOR, BCORL1, CBL, CEBPA, ETNK1, ETV6, EZH2, FLT3, GATA2, IDH1, IDH2, JAK2, KIT, KRAS, MPL, NF1, PHF6, RAD21, SETBP1, SRSF2, TET2, U2AF1, ZRSR2
Column: 41375_2024_2273_MOESM1_ESM.docx-1-Unnamed_0

Genes (13): ASXL1, BCOR, CBL, DNMT3A, NRAS, RUNX1, SF3B1, SRSF2, STAG2, TET2, TP53, U2AF1, ZRSR2
Column: 41375_2024_2273_MOESM1_ESM.docx-5-Gene

Paper: PMC11216976
